Gene lists read by software from the paper's tables and supplementary files (Rummagene). Names were converted to human gene symbols, whatever the organism studied; row order is not kept.

Genes (838): ZSWIM4, FABP4, RYR3, IL33R, AP5S1, TMEM266, ABAT, ZNF511, ASPM, MGP, ARMC9, STEAP3, HDAC4, NMNAT2, ORAI2, PCP4L1, KCTD15, CCDC159, ALAS1, CST6, PLPP2, HTRA1, TNFRSF11B, FBP1, RAB27B, ABCA2, TTC23, HSD11B1L, RHOF, CCDC71L, STK31, ENTPD2, PPIP5K1, SLC26A2, CENPO, PTPRR, P2RY1, SPON2, TMEM91, OTUB2, FKBP14, ITGA11, ITGB6, NR4A3, SDS, MRAP2, FMO2, UROC1, TKTL1, SORBS2, GNPTAB, ODAD1, NCR3LG1, CECR2, IGFBP5, TIGD4, SLC25A28, CACNA1H, COL3A1, SPAG8, RPL37A, TGFB2, HIF3A, TRAF3IP3, TP53INP1, PARP12, DNAAF1, HSPA6, PROCA1, KLHDC8B, TPX2, LSMEM2, FOXN2, ENO1, SLC16A3, SESN1, NTMT2, RET, STYXL1, MTURN, FN1, PPIF, AMPD3, UAP1L1, ERRFI1, LRRC72, RAB2A, DDI2, RHOU, PLB1, ART3, CD83, SLC9A2, ARL14EPL, MLF1, RETREG1, GATA5, MTMR14, NAB2, RUNDC1, NPNT, DNMT3B, SLC6A14, TMEM53, PNMA1, RNF112, LPAR3, ARSA, ZC2HC1C, ZFP57, SLC23A3, ZFHX2, SAMD13, CDC42EP3, TMED3, GOLGA7B, GAMT, DAGLA, UBXN11, CCNC, KYAT1, DHX8, PMM1, IRAK2, MIMS2, CNTN1, PLEKHH2, COL6A6, IKBKB, RGSL1, SLN, TG, IQUB, POSTN, CARNS1, ITGA10, MIEN1, KIN, SCD, TPCN1, TDRP, VILL, TAF7, ADAMTS3, DNER, LSP1, OSGIN1, SCARF2, PABPN1L, EXO5, GALNT15, B3GALNT1, TMCC3, SLC27A5, PLXDC1, HERC6, MOGAT1, RSPO3, S100A2, CD8B, DRC8, MLLT6, MCTP1, ST6GALNAC5, PFKFB4, PATL2, NUP62CL, DAPK2, MSMO1, CCDC121, LDLR, CTSF, EZH2, ARID5B, SGCG, TRIM66, ZNRF1, PREPL, DLG2, PCDH7, AGBL1, RASGRP1, DNAH7, SYT5, ENDOU, TMSB10, STEAP1, DHRS7C, PLAC9, CA3, RBBP8, HOMER1, GUSB, DYNLL1, KCTD11, FBXL3, NFE2L2, CA14, HPCAL1, SFRP4, COL1A2, FAM110B, SLC25A17, CD320, CDKN1B, GZMM, PLAGL2, ABCD2, ABCA13, CALN1, MYLIP, NOS2, BCAR3, PAX7, MID1IP1, ALDOB, WNT4, NCALD, XIRP1, CDC26, PSME4, GRTP1, EBPL, EIF4E3, ILDR2, ALDH1A1, SNED1, JCHAIN, PMEPA1, MEST, SEMA6C, ASS1, ST3GAL6, ME3, SOX8, ADAMDEC1, LINGO4, NTF4, CACNA2D2, FAM20A, CGN, BCL7A, RGS19, MRC2, MSTN, SRD5A3, FAH, ATXN7L2, GPA33, CCDC167, SLC9A5, HOGA1, CDKL2, FAAP20, MS4A2, ADIPOQ, PTRHD1, ZNF112, CACNA1D, SERPINF1, CACNG7, UNC5A, SLC39A14, FOSL2, ACVR1C, PM20D1, PRPS2, REV3L, INTU, GSPT2, MMP15, CHRNA3, TLE2, SLC35B4, CHAC1, TSPAN5, HSDL1, MAP3K3, SHROOM2, SLC6A16, RBM38, COL22A1, FGFR4, ALPL, MRPS28, RAD50, CARNMT1, COL4A1, RNF208, DDX25, ST6GALNAC4, CHRDL2, CCDC9, SLC25A33, ARMC6, PFKFB3, TRAF5, ACP4, GPD2, MAL2, KPNA5, FAM76B, SNAPC2, USP54, SNX7, GLRX, FKBP10, HIPK4, GADD45B, PLIN1, GAS7, CLEC1A, SLC45A3, KCNC1, CENPF, TMEM102, FIG4, TGIF1, LIN7B, SLC2A12, CALM2, CYSLTR2, YJEFN3, TPPP2, TULP3, IGDCC4, NTN1, CDH17, TMEM51, TFRC, AMOTL2, ZBTB10, NME9, DUSP26, HTRA3, PPP1R3C, OGFOD3, PGK1, GPX1, MCF2L, ACTA1, ASF1B, TRARG1, SLCO3A1, UNKL, PNRC1, RIPOR3, SLC7A8, CA11, EFNA4, APC2, MXD3, GSDMB, MOB3B, POPDC2, GBX1, ZNF608, CSRNP3, HORMAD1, GPX4, PRDM6, NFATC4, AHSP, PIGZ, BACH2, ZBP1, DPT, SFRP1, P3H4, NIPA1, KIF6, ATP2B2, RILPL1, REEP1, MCRIP2, MX1, OLFM1, RNF212B, KCNG2, MEOX1, HOXD11, CITED1, PDE9A, CPN2, SPARC, FANCD2, TENT5C, MAML1, FKBP5, MAFK, CLIC3, TAGLN3, PCLAF, GPT, GSTA4, TRIM63, WHAMM, ZNF316, SRSF12, LOXL2, TP53INP2, FOXS1, PGP, TWF1, TPRN, COL1A1, ZNF219, ARC, PIEZO2, FMO1, ITGAV, PKP1, ESM1, XDH, C1QTNF3, B9D2, SLC4A7, CCNG2, SLC16A6, LONRF1, PGBD1, PPTC7, TEF, PIK3IP1, MMACHC, HR, RTN4RL1, PITPNA, NLGN2, LYPD6, ATAD2, CDKL4, DAB1, BMP1, RBL1, THAP2, NFIL3, TAAR1, LCP2, SPON1, PIP4P2, ST8SIA2, TRIM37, GPRIN3, TKT, DLK1, SPSB2, NPAS2, AIP, FAM221A, CTSK, EID2, MAX, PGAM2, CNRIP1, CD44, SELENOW, RAB29, RNFT2, MPND, GALNT13, IGFALS, ADCY10, SIRT1, FOXO3, PCMTD2, COL21A1, BEND3, N4BP2L1, RSPH14, ESPNL, ECM1, CILP, DHRS7B, HOXC11, DPYSL2, CPB1, MAMSTR, LEP, NRG4, CLSTN2, DHDH, CENPE, APBB2, ATP7A, HBP1, CES4A, ADSS1, EIF4EBP1, PLPPR2, MELK, RTN4IP1, MB, RND2, MYC, CCDC69, TMEM86A, CCDC80, PDE7A, SCN3B, SYN2, ADAMTS2, MFSD2B, SYT12, CIRBP, DDC, TRDMT1, LCAT, ADAMTS20, IQGAP3, E2F1, KCNG1, RARG, DYNLT2B, GPAT2, SLC7A10, PSPH, DAPK1, ICA1, RGCC, SEL1L3, PRND, CNOT12, TRIM16, ST3GAL1, SLC25A21, PLCB1, CPED1, P4HA2, ADAM12, GRB10, RNLS, RASL11A, VCL, RERG, PDE4B, MYOG, TRPM1, KCNB1, SOCS2, PEMT, PGM2L1, PLEKHG4, XPNPEP3, SRSF5, UNC80, HPCAL4, EPB41L4B, SLC37A4, GALM, TMEM40, PC, LHPP, CCL19, SAMD12, PPM1B, FAM217B, TBX18, SHD, RIMKLB, IGSF9B, NDRG2, CIITA, FBXO32, APOM, SLC1A2, RAB30, SYT3, MDFIC, RFX5, ZNF746, TPPP3, BNIP3, COL5A2, SUV39H1, CATSPERB, IPCEF1, FNDC5, GIGYF1, SORD, NMRK2, PPP2R3A, SKI, ADAMTSL2, GRIP2, DDO, ABCA7, GPRASP3, TMEM121, PIK3R1, DLGAP5, NINJ1, WBP1L, DCAF16, AK4, HMBS, ANGPT1, TRIM36, TLR4, SLC26A11, PRDX2, CRYBG3, THRSP, FN3K, CLCF1, COPZ2, AMHR2, NMB, CAPN5, NXPH2, CCDC6, SLC46A3, SIRT4, MMP17, ABL1, CIDEC, ANTKMT, PIK3R3, P2RX5, SLC9A7, FIGN, PCK2, TTC9, PER2, RORC, POLR3B, SERPINH1, GPR21, SERHL2, FAM13C, MYLK4, CROCC, FGD6, FAM53B, SIX2, COL5A1, NTN3, SPATS2L, CFAP99, CREBRF, CKAP2, MYOD1, COQ10A, SAMD11, BTG2, DNHD1, PSAT1, SH3GL3, FNTB, IKZF2, NOS1, MDFI, ZNF414, BAK1, CCRL2, NIM1K, WDR72, NQO1, LCMT2, MCHR1, PAK6, ANKRD6, MKRN2OS, GPCPD1, KLF9, KIF25, SCARB1, RPN1, LNX1, CASQ1, PDLIM7, FAM184B, CRHR1, POLE, PCDHAC2, F10, PTN, PSMD10, AGMO, MED13L, CCDC136, GPNMB, SMOC2, GATA3, CFAP100, ANKRD11, BIRC5, PPP2R2C, TOP2A, PPP1R3D, KCNH2, PATZ1, RBM3, ADAMTS16, FAIM2, YPEL1, KLHL32, FGF11, SEPTIN5, PRKRA, RBP4, RXRG, VSIG2, ZIC3, ANKS4B, PPM1D, GALNT17, DIO2, FZD2, ITIH1, FAM13A, ADGRL1, IGSF3, FZD9, EXTL1, NMI, DMTN, RTL6, RNF39, TFAP4, SYPL2, COL20A1, E2F7, ACSL4, TTLL1, SORCS2, SCN4B, DZANK1, PTPA, FZD4, FAM111B, SLC35D4, ATL1, NPM3, CAMKK1, SLC4A4, FOXO6, IFFO2, MANEAL, ARRDC2, MKS1, KLF15, GPR37, DRC11L, RAB3A, SCIN, CLTRN, CDK5, MFAP3L, ARSJ, STRIP2, TLX1, DTX4, RYBP, AQP7, ANKRD13B, KLHL29, RGS13, SLC26A1, CYYR1, GLT1D1, NAMPT, NTN4, COL11A2, KCNK12, LMOD2, CMKLR1, XIRP2, GADL1, ENTREP1, MYF6, FIGNL1, DLG4, KCTD21, RPP38, FBXO30, NOTUM, HYAL1, EPC2, TM4SF18, SLC25A19, TM7SF2, ITGB1BP2, PPM1J, FHDC1, COQ7, COQ6, TMEM59L, POC1A, PLEKHB1, ARMC2, SMAD7, PHF8, KLK10, STAT5A, CEP135, BDNF, GPI, TNFSF18, ESR2, DPY19L3, TMEM119, GCGR, CHRNA1, MFAP5, SPATS2, FNDC1, CPXM1, FYCO1, VNN1, ENOX1, VOPP1, AS3MT, ZNRF3, MLXIPL, KIF1A, CHN1, IGFBP6, ABHD11, CIB2, PRR13, NEDD4L, RFFL, SMYD1, ABTB2, IRF6, USP50, NRCAM, CISD1, SLC45A4, RASD1, MRTFA, MTTP, CCNB3, KIF7, G3BP2, RORA, GIPC2
Column: 12917_2026_5312_MOESM5_ESM.xlsx-DEMs-Table_S4_The_summary_of_DEMs_DElncs_and_DEmirs_of_yaks

Paper: PMC13001326
